Paper: PMC12198033
Gene lists read by software from the paper's tables and supplementary files (Rummagene). Names were converted to human gene symbols, whatever the organism studied; row order is not kept.

Column: mmc1.docx-1-Gene
Genes (9): ACE PDE1A TNC EDN3 GATM GAPDH MAOB PRKCQ PRKG2
